Paper: PMC13607255
Gene lists read by software from the paper's tables and supplementary files (Rummagene). Names were converted to human gene symbols, whatever the organism studied; row order is not kept.

Column: v1.xml-Table_1-Protein
Genes (14): ACADSB, APOE, C3, CD70, CFH, CFHR5, CFI, CSF2, F13B, IL20RB, PILRA, PILRB, PTPRC, WARS1
